Paper: PMC10562473
Source: Rummagene, which extracts columns of genes from supplementary tables. Genes are given as human symbols even where the study used another organism, and not in the table's order.

Column: 41467_2023_42049_MOESM8_ESM.xlsx-Sheet1-human_protein
Caption: Both stochastic and specific interactions between IDPs contribute to PS and MLO assembly46,**5**  Supplementary Data 5
Genes (10): AHCTF1, COIL, MCM4, MDC1, NPM1, NUCLEOLIN, NUP35, SF3B1, SRRM2, TICRR
